Paper: PMC3110632
Gene lists read by software from the paper's tables and supplementary files (Rummagene). Names were converted to human gene symbols, whatever the organism studied; row order is not kept.

Column: v1.xml-Table_3-Gene
Genes (7): ABO F11 F2 F5 KLKB1 SCUBE1 SELP
